Paper: PMC8828050
Source: Rummagene, which extracts columns of genes from supplementary tables. Genes are given as human symbols even where the study used another organism, and not in the table's order.

Column: elife-72182-fig5-data2.xlsx-Sheet1-Unnamed_0
Caption: Data for Figure 5B
Genes (5): ATF6, DDIT3, ERN1, HSPA5, XBP1
